Paper: PMC4770748
Source: Rummagene, which extracts columns of genes from supplementary tables. Genes are given as human symbols even where the study used another organism, and not in the table's order.

Column: oncotarget-06-38934.nxml--Unnamed_0
Caption: transcriptional regulators, kinases, or enzymes that may be responsible for gene expression changes in U9**3**  Upstream regulators presumably affected by shikonin and its derivatives after 24 h in U937 cellsActivatedPDGF BBTNFTCRTGM2EGFPF4TREM1CCL5KRASFcer1TGFB1IKBKBNFkBIRF3CEBPBJnkSELPLGIGF1CAMP
Genes (16): MYB, GABARAPL1, JUN, IFITM2, LY96, ALB, WASHC1, MS4A3, PPIA, PAFAH1B3, IER3, CCND2, LRP3, H4C1, DTD1, HMOX1

Column: oncotarget-06-38934.nxml--Isobutyrylshikonin
Genes (5): MNT, MYC, MAX, TRIB3, BRD4

Column: oncotarget-06-38934.nxml--Unnamed_6
Genes (7): RUVBL1, HIF1A, FOXO3, PPRC1, PAF1, SMAD4, NANOG

Column: oncotarget-06-38934.nxml--Unnamed_8
Genes (14): TNF, KRAS, TREM1, TGM2, CEBPB, CAMP, IKBKB, IGF1, EGF, CCL5, PF4, SELPLG, IRF3, TGFB1

Column: oncotarget-06-38934.nxml--Genes
Genes (5): MYC, IFITM2, JUN, LY96, GABARAPL1

Column: oncotarget-06-38934.nxml--Shikonin
Genes (10): ATF4, TP53, PGR, IGF1, FOXL2, ATF2, CEBPB, PPRC1, CDKN2A, FOXO1

Column: oncotarget-06-38934.nxml--β_β-Dimethylacrylshikonin
Genes (16): ELANE, SELPLG, TP53, CEBPB, ATF4, PPRC1, IGF1, TGM2, TREM1, FOXO3, CXCL12, CDKN2A, EP300, FOXO1, NEDD9, FOXL2

Column: oncotarget-06-38934.nxml--2-Methylbutyrylshikonin
Genes (12): CDKN2A, SELPLG, TREM1, CEBPB, TGM2, FOXO3, GLI1, NEDD9, FOXO1, TP53, CEBPA, EP300
